Paper: PMC13669316 (part 2 of 2)
Gene lists read by software from the paper's tables and supplementary files (Rummagene). Names were converted to human gene symbols, whatever the organism studied; row order is not kept.

Column: 41467_2026_77775_MOESM7_ESM.xlsx-Sheet1-Unnamed_1
Genes (528): A4GALT ABCA1 ABCA2 ABCA7 ABCB1 ABCC5 ACE ACKR3 ACP2 ACP3 ACVR2A ACVR2B ADAM10 ADAM15 ADAM17 ADAM22 ADAM28 ADAM9 ADAMTSL4 ADCY3 ADCY9 ADGRA2 ADGRA3 ADGRB1 ADGRD1 ADGRE1 ADGRE2 ADGRE3 ADGRE5 ADGRG6 ADGRL2 ADGRL3 AGRN ALCAM ANGPTL3 ANO6 ANPEP ANTXR1 APCDD1 APLP2 APMAP ATF6B ATP1B1 ATP1B3 ATP6AP1 ATP6V0E1 ATRN AXL AZU1 B3GALNT1 B3GNT2 BMPR2 BPNT2 BSG BST1 BST2 BTN3A3 C11orf24 C19orf38 C1orf159 C3orf80 CACNA2D1 CADM1 CADM2 CADM4 CALCRL CALHM2 CD101 CD109 CD14 CD163 CD180 CD1B CD1D CD22 CD226 CD244 CD274 CD276 CD302 CD33 CD36 CD37 CD38 CD40 CD44 CD46 CD47 CD48 CD53 CD55 CD58 CD59 CD63 CD68 CD69 CD70 CD74 CD80 CD82 CD83 CDC50A CEACAM1 CEACAM6 CELSR1 CEMIP CEMIP2 CHST10 CHST11 CLCN5 CLDND1 CLEC12A CLEC5A CLMP CLU CNNM2 CNNM4 CNTN4 CPD CPM CR1 CRLF2 CSF1R CSF2RA CSF2RB CTSB CTSC CTSL CXADR CXCR5 CYBB CYSLTR1 DCBLD1 DCBLD2 DISP1 DLL4 DPEP1 DPEP2 DPP4 DSC2 DSG2 ECE1 EFCAB14 EFNA4 EFNB1 EFNB2 EMB EMILIN2 EMP1 EMP3 ENG ENPP1 ENPP4 ENTPD1 ENTREP3 EPHB2 EPHB3 ERMAP ESAM EXTL3 F11R F2R F3 FAM171A2 FAM174A FAM20C FAM234A FAM234B FAP FAS FAT1 FBN1 FBN2 FCAR FCGR1A FGFR1 FGFRL1 FGL2 FLRT1 FLRT2 FLT1 FLT3 FN1 FOLR1 FOLR2 GAA GALNT1 GBA1 GDF15 GDPD5 GGT1 GGT5 GLG1 GLMP GNPTAB GNS GOLM1 GOLM2 GPM6B GPNMB GPR107 GPR132 GPR158 GPR65 GRN HAVCR2 HCAR3 HEG1 HGSNAT HLA-DPA1 HLA-DPB1 HLA-DQB2 HLA-DRA HLA-DRB1 HLA-DRB5 HPX HSPA13 HYOU1 ICAM1 ICAM2 ICAM3 ICAM5 ICOSLG IFNAR1 IFNAR2 IFNGR1 IGF1R IGF2R IGFBP3 IGLON5 IGSF1 IGSF3 IGSF6 IGSF8 IL10RA IL10RB IL13RA1 IL17RA IL18R1 IL1R1 IL1RAP IL1RN IL31RA IL3RA IL4I1 IL4R IL6R IL6ST INSR ITFG1 ITGA1 ITGA2 ITGA3 ITGA4 ITGA5 ITGA6 ITGA9 ITGAE ITGAL ITGAM ITGAV ITGAX ITGB1 ITGB2 ITGB3 ITGB5 ITGB7 JAG1 JAG2 JAM2 JKAMP KCNMB1 KIAA0319L KIRREL1 KIT L1CAM LAIR1 LAMP1 LAMP2 LAMP3 LGALS3BP LILRA2 LILRB1 LILRB2 LIPA LMBRD1 LNPEP LOC102724197 LRFN5 LRIG1 LRP1 LRP10 LRP12 LRP8 LRRC4 LRRC4B LRRC8A LRRC8B LTBR LY75 LY9 M6PR MAN2A1 MAN2A2 MAN2B1 MASP1 MCEMP1 MCOLN1 MDGA1 MEGF8 MEGF9 MELTF MERTK MET MFAP4 MFGE8 MGAT5 MILR1 MME MMRN2 MPZL1 MRC1 MRC2 MSR1 NAALADL2 NAGPA NCAM1 NCAM2 NCR3LG1 NCSTN NECTIN1 NECTIN2 NECTIN3 NEO1 NOTCH1 NOTCH2 NPC1 NPTN NRP1 NRROS NT5E OGN OLFML3 OSMR OSTM1 P2RX1 P2RX4 P2RX7 P2RY11 PACC1 PANX1 PCDH7 PCDHGC3 PDCD1LG2 PECAM1 PGAP6 PHEX PIEZO1 PILRA PKD1 PKD2 PLAU PLAUR PLD3 PLD4 PLOD3 PLPP1 PLVAP PLXDC2 PLXNA1 PLXNA3 PLXNB1 PLXNB2 PLXNC1 PLXND1 PODXL PODXL2 PPT1 PRNP PSAP PTGER2 PTGFRN PTGIR PTGS2 PTK7 PTPRB PTPRC PTPRG PTPRH PTPRJ PTPRK PTTG1IP PVR QSOX1 RAET1G RECK RELT RET RHBDF2 RNF13 RNF130 RNF149 RTN4R RYK S1PR2 SCARB2 SDK1 SELPLG SEMA4A SEMA4C SEMA4D SEMA7A SERPINE2 SEZ6L2 SIDT2 SIGLEC1 SIGLEC11 SIGLEC5 SIGLEC6 SIL1 SIRPA SIRPB1 SLAMF1 SLAMF7 SLC11A2 SLC12A6 SLC12A9 SLC15A4 SLC17A5 SLC1A4 SLC1A5 SLC22A16 SLC22A5 SLC29A1 SLC29A2 SLC2A1 SLC2A13 SLC2A9 SLC35A5 SLC36A4 SLC39A10 SLC39A14 SLC39A6 SLC3A2 SLC43A1 SLC43A3 SLC44A1 SLC44A2 SLC44A5 SLC45A4 SLC46A1 SLC4A7 SLC52A2 SLC60A2 SLC7A1 SLC8B1 SLC9A7 SLC9A9 SLCO3A1 SLCO4A1 SLCO4C1 SORCS2 SORL1 SORT1 SPINT2 SPPL2A SPPL2B ST14 ST3GAL1 ST3GAL4 ST8SIA4 STEAP4 SUSD1 SUSD2 SV2A SYPL1 TENM3 TFPI2 TFRC TGFB1 THBD THBS1 THBS2 THSD1 THSD7A TIMP1 TIMP3 TLR1 TLR2 TLR4 TLR6 TLR8 TM2D1 TM2D3 TM4SF19 TM9SF3 TMC7 TMEM106A TMEM117 TMEM132A TMEM179B TMEM181 TMEM219 TMEM248 TMEM63A TMEM87A TMEM87B TMEM9 TMEM94 TNFRSF10D TNFRSF21 TNFRSF9 TPBG TREM1 TREML2 TRHDE TSPAN13 TSPAN3 TSPAN6 TTYH3 ULBP2 UNC5B VASN VCAM1 VNN1 VSIG10 VSIR VTN

Column: 41467_2026_77775_MOESM8_ESM.xlsx-Sheet1-Unnamed_1; 41467_2026_77775_MOESM13_ESM.xlsx-Source_Data_Figure6-Gene
Genes (318): ABCA1 ABCC5 ACE ACP2 ACP3 ADA2 ADAM10 ADAM15 ADAM17 ADGRE1 ADGRE2 ADGRE3 ADGRE5 AFM ALCAM ANO6 ANPEP APLP2 ASAH1 ATP1B1 ATP1B3 ATP6AP1 ATRN BMPR2 BSG BST1 BST2 BTN2A1 BTN3A3 C19orf38 C3AR1 CADM1 CD101 CD109 CD14 CD163 CD180 CD200R1 CD209 CD22 CD274 CD276 CD33 CD36 CD37 CD38 CD40 CD44 CD47 CD48 CD53 CD55 CD58 CD59 CD63 CD68 CD74 CD80 CD82 CD83 CDC50A CEMIP2 CLCN3 CLDND1 CLEC12A CLEC2B CLN5 CLU CNNM4 COLEC12 CPD CPM CPVL CR1 CREG1 CSF2RA CTSA CTSC CTSZ CYBB CYSLTR1 DISC1 DPEP2 DPP4 DPP7 EMB EMP1 EMP3 ENG ENPP4 ENTPD1 EPHB2 ERO1A F11R F3 F5 FAM234A FAS FCAR FCER2 FCGR1A FCGRT FOLR1 FOLR2 FOLR3 GAA GAPDH GBA1 GGT1 GGT5 GLB1 GLMP GNS GPNMB GPR65 GRN HCAR3 HEXA HGSNAT HLA-C HLA-DMB HLA-DPA1 HLA-DPB1 HLA-DQA1 HLA-DQB1 HLA-DQB2 HLA-DRA HLA-DRB1 HLA-DRB3 HLA-DRB4 HLA-DRB5 HPSE HPX HYOU1 ICAM1 ICAM2 ICAM3 ICOSLG IDUA IFI30 IFNAR1 IFNGR1 IGF2R IGSF6 IL10RB IL17RA IL1RAP IL3RA IL6ST INSR ITGA1 ITGA3 ITGA4 ITGA5 ITGA6 ITGAE ITGAL ITGAM ITGAV ITGAX ITGB1 ITGB2 ITGB3 KIT LAIR1 LAMP1 LAMP2 LAMP3 LCP1 LGALS3BP LGMN LILRA2 LILRB1 LILRB2 LIPA LMAN2 LMBRD1 LNPEP LRP1 LRPAP1 LRRC8A LTB4R LTBR LY75 LY9 M6PR MAN2B1 MAS1 MCOLN1 MERTK MICA MILR1 MME MPZL1 MRC1 MRC2 MSR1 NAGLU NAGPA NCAM1 NCEH1 NCR3LG1 NCSTN NECTIN1 NPC1 NPTN NRP1 NRP2 NRROS NUP210 OGN OSCAR OSTM1 P2RX1 P2RX4 P2RY11 P2RY13 PACC1 PANX1 PCYOX1 PDCD1LG2 PECAM1 PGAP6 PIEZO1 PILRA PKM PLAU PLAUR PLD3 PLTP PLXDC2 PLXNA1 PLXNB2 PLXNC1 PLXND1 PPT1 PRNP PSAP PTGER2 PTGFRN PTGIR PTPRC PTPRJ PTTG1IP RNF13 RNF130 RNF149 RTN4R S1PR2 SCARB1 SCARB2 SEL1L SELP SIDT2 SIGLEC1 SIGLEC14 SIGLEC5 SIGLEC7 SIGLEC9 SIRPA SIRPB1 SIRPB2 SLAMF1 SLAMF7 SLC11A2 SLC12A6 SLC12A9 SLC15A4 SLC17A5 SLC1A4 SLC1A5 SLC22A5 SLC25A3 SLC29A1 SLC2A1 SLC2A13 SLC2A9 SLC35A5 SLC38A12 SLC39A6 SLC3A2 SLC43A3 SLC44A2 SLC46A1 SLC4A7 SLC60A2 SLC7A1 SLC8B1 SLC9A9 SLCO4C1 SORT1 SPPL2A SSR1 SSR2 ST14 STAB1 STEAP4 STT3A SYPL1 TF TFRC TGFB1 THBD TLR1 TLR2 TLR4 TLR7 TLR8 TMEM179B TMEM87A TMEM87B TSPAN3 TSPAN31 TTYH3 VIM VNN1 VNN2 VTN

Column: 41467_2026_77775_MOESM9_ESM.xlsx-Sheet2-Unnamed_1
Genes (15): ANO6 ANPEP CD200R1 CPM CR1 CTSC CYSLTR1 FCGRT ITGAM ITGAX KIT LILRA2 LIPA MSR1 SIRPA

Column: 41467_2026_77775_MOESM10_ESM.xlsx-Sheet1-Unnamed_1
Genes (300): ABCA1 ABCC5 ACE ACP2 ACP3 ADA2 ADAM10 ADAM15 ADAM17 ADGRE1 ADGRE3 ADGRE5 AFM ALCAM ANO6 ANPEP APLP2 ASAH1 ATP1B1 ATP1B3 ATP6AP1 ATRN BMPR2 BSG BST1 BST2 BTN3A3 C19orf38 C3AR1 CADM1 CD101 CD109 CD14 CD163 CD180 CD200R1 CD209 CD22 CD274 CD276 CD33 CD36 CD38 CD40 CD44 CD47 CD48 CD53 CD55 CD58 CD59 CD63 CD68 CD74 CD80 CD82 CD83 CDC50A CEMIP2 CLCN3 CLDND1 CLEC12A CLEC2B CLN5 CLU CNNM4 CPD CPM CPVL CR1 CREG1 CSF2RA CTSA CTSC CTSZ CYBB CYSLTR1 DISC1 DPEP2 DPP4 DPP7 EMP1 ENG ENPP4 ENTPD1 EPHB2 ERO1A F11R F3 F5 FAM234A FAS FCAR FCER2 FCGR1A FCGRT FOLR1 FOLR2 FOLR3 GAA GAPDH GBA1 GGT1 GGT5 GLB1 GLMP GNS GPNMB GPR65 GRN HCAR3 HEXA HGSNAT HLA-C HLA-DMB HLA-DPA1 HLA-DPB1 HLA-DQA1 HLA-DQB1 HLA-DQB2 HLA-DRA HLA-DRB1 HLA-DRB3 HLA-DRB4 HLA-DRB5 HPSE HPX HYOU1 ICAM1 ICAM2 ICAM3 ICOSLG IDUA IFI30 IFNAR1 IFNGR1 IGF2R IGSF6 IL10RB IL17RA IL1RAP IL3RA IL6ST INSR ITGA1 ITGA3 ITGA4 ITGA5 ITGA6 ITGAE ITGAL ITGAM ITGAV ITGAX ITGB1 ITGB2 KIT LAIR1 LAMP1 LAMP2 LAMP3 LCP1 LGALS3BP LGMN LILRA2 LILRB1 LILRB2 LIPA LMBRD1 LNPEP LRP1 LRPAP1 LRRC8A LTB4R LTBR LY75 LY9 M6PR MAN2B1 MCOLN1 MERTK MICA MILR1 MME MPZL1 MRC1 MRC2 MSR1 NAGLU NAGPA NCAM1 NCEH1 NCR3LG1 NCSTN NECTIN1 NPC1 NPTN NRP1 NRROS NUP210 OGN OSCAR OSTM1 P2RX4 P2RY11 PANX1 PCYOX1 PDCD1LG2 PECAM1 PGAP6 PIEZO1 PILRA PKM PLAU PLAUR PLD3 PLTP PLXDC2 PLXNA1 PLXNB2 PLXNC1 PLXND1 PPT1 PRNP PSAP PTGER2 PTGFRN PTGIR PTPRC PTPRJ PTTG1IP RNF13 RNF130 RNF149 RTN4R S1PR2 SCARB2 SEL1L SELP SIDT2 SIGLEC1 SIGLEC14 SIGLEC5 SIGLEC7 SIGLEC9 SIRPA SIRPB1 SIRPB2 SLAMF1 SLAMF7 SLC11A2 SLC12A6 SLC12A9 SLC15A4 SLC17A5 SLC1A5 SLC22A5 SLC25A3 SLC29A1 SLC2A1 SLC2A13 SLC2A9 SLC35A5 SLC38A12 SLC39A6 SLC3A2 SLC43A3 SLC44A2 SLC46A1 SLC4A7 SLC60A2 SLC7A1 SLC8B1 SLC9A9 SLCO4C1 SORT1 SPPL2A SSR1 SSR2 ST14 STAB1 STEAP4 SYPL1 TF TFRC TGFB1 TLR1 TLR2 TLR4 TLR7 TLR8 TMEM179B TMEM87A TMEM87B TSPAN3 TTYH3 VIM VNN1 VNN2 VTN

Column: 41467_2026_77775_MOESM13_ESM.xlsx-Source_Data_Figure4-Gene
Genes (22): ALG1 ALG11 ALG12 ALG13 ALG14 ALG2 ALG3 ALG5 ALG6 ALG8 ALG9 DAD1 DPM1 KRTCAP2 OSTC RFT1 RPN1 RPN2 STT3A STT3B TMEM258 TUSC3

Column: 41467_2026_77775_MOESM13_ESM.xlsx-Source_Data_Figure5-Adaptive_immune_response
Genes (22): BTN3A3 CD274 CD70 CD74 CTSL HLA-DPA1 HLA-DPB1 HLA-DQB2 HLA-DRA HLA-DRB1 HLA-DRB5 IL17RA IL4I1 LAIR1 LAMP3 LILRB1 LILRB2 PDCD1LG2 SLAMF1 SLAMF7 TLR8 UNC93B1

Column: 41467_2026_77775_MOESM13_ESM.xlsx-Source_Data_Figure5-Cytokine-mediated_signaling_pathway
Genes (33): ACKR3 BST2 CD40 CD44 CD70 CD74 CD80 CEACAM1 CRLF2 CSF2RA CSF2RB FAS FCGR1A GPR35 HLA-DPA1 HLA-DPB1 HLA-DQB2 HLA-DRA HLA-DRB1 HLA-DRB5 ICAM1 IFNAR1 IL10RA IL13RA1 IL17RA IL1R1 IL1RN IL31RA IL3RA IL6R LILRB2 NCAM1 PTGS2

Column: 41467_2026_77775_MOESM13_ESM.xlsx-Source_Data_Figure5-Integrin-mediated_signaling_pathway
Genes (18): ADAM10 ADAM15 ADAM9 ITGA2 ITGA3 ITGA4 ITGA5 ITGA6 ITGAE ITGAM ITGAV ITGAX ITGB1 ITGB2 ITGB3 ITGB5 ITGB7 SEMA7A

Column: 41467_2026_77775_MOESM13_ESM.xlsx-Source_Data_Figure5-Cation_transport
Genes (24): AQP1 ATP1B3 CALCRL CLCN5 CNNM2 CNNM4 CYSLTR1 F2R ITGAV KCNMB1 P2RX1 PKD1 PKD2 SLC12A2 SLC22A16 SLC39A10 SLC39A14 SLC39A6 SLC44A2 SLC4A7 SLC7A1 SLC9A7 TFRC TMEM63A
